Paper: PMC13507733
Gene lists read by software from the paper's tables and supplementary files (Rummagene). Names were converted to human gene symbols, whatever the organism studied; row order is not kept.

Column: mmc2.pdf-3-Gene
Genes (59): DSC2, SMAD4, TGFBR1, KCNQ1, TP53, RYR2, LDLR, SCN5A, MSH2, WT1, SDHB, NF2, VHL, FBN1, ACTC1, ACTA2, BMPR1A, MYL2, TGFBR2, MEN1, CACNA1S, PKP2, RYR1, TMEM43, KCNH2, DSP, PCSK9, TPM1, MYH11, PMS2, MSH6, RB1, OTC, SDHC, MUTYH, DSG2, TNNT2, TSC2, BRCA1, PTEN, MYBPC3, LMNA, MYH7, GLA, APC, COL3A1, MYL3, SMAD3, PRKAG2, SDHAF2, BRCA2, SDHD, TSC1, STK11, TNNI3, RET, ATP7B, APOB, MLH1
